Paper: PMC12595263
Gene lists read by software from the paper's tables and supplementary files (Rummagene). Names were converted to human gene symbols, whatever the organism studied; row order is not kept.

Column: jcav16p4233s1.pdf-2-Gene
Genes (43): AK4, AKR1A1, ALDOB, ANKZF1, AURKA, B3GNT3, B4GALT1, B4GALT2, B4GALT7, BIK, CDK1, CENPA, CHPF2, CLN6, DEPDC1, DPYSL4, DSC2, ELF3, ENO1, G6PD, GALE, GMPPA, GNPDA1, GPR87, HMMR, HS6ST2, IGFBP3, KDELR3, KIF20A, LCT, LDHC, MIOX, NT5E, PFKFB1, PLOD2, PMM2, PPFIA4, SDC1, SLC25A10, SOX9, SPAG4, TPBG, VEGFA

Column: jcav16p4233s1.pdf-3-FUT8
Genes (43): AGRN, ALDOA, ALG1, CASP6, CHPF, CHST4, CHST6, CLDN3, CLDN9, COL5A1, EGLN3, FKBP4, GFPT1, GMPPB, GOT1, GPC1, HDLBP, IDH1, IER3, LDHA, LHPP, ME1, ME2, MED24, MERTK, NDST3, P4HA1, PAXIP1, PC, PDK3, PFKP, PGAM1, PGK1, PKP2, PLOD1, PSMC4, PYGB, SDHC, SLC37A4, SRD5A3, TGFA, VCAN, ZNF292

Column: jcav16p4233s1.pdf-4-RPE
Genes (43): ABCB6, ADORA2B, ARPP19, ARTN, B4GALT4, BPNT1, CHST2, COG2, COPB2, CTH, CYB5A, DDIT4, ECD, FAM162A, GALK1, GLCE, GNE, GOT2, GPC4, GYS1, HAX1, HSPA5, IL13RA1, KIF2A, MDH2, MIF, MPI, NSDHL, PGLS, PGM2, PHKA2, POLR3K, PPP2CB, RBCK1, SLC16A3, SLC25A13, SLC35A3, SOD1, STMN1, TALDO1, TPI1, TPST1, TXN

Column: jcav16p4233s1.pdf-5-CD44
Genes (12): ALDH7A1, ANG, CACNA1H, DCN, FBP2, GLRX, GPC3, IRS2, LHX9, NANP, SDC2, TKTL1
